Paper: PMC8448547
Gene lists read by software from the paper's tables and supplementary files (Rummagene). Names were converted to human gene symbols, whatever the organism studied; row order is not kept.

Column: ijo-59-04-05260.nxml--Genes
Caption: were designed and synthesized by Shanghai Sangon Biotechnology Co., Ltd. and are presented in **Table I**  Primer sequences used for RT-qPCRmiR-93U6DAB2TGFBR2ITGB8CDKN1ABTG3β-actin
Genes (5): BTG3 DAB2 CDKN1A TGFBR2 ITGB8
